Gene lists read by software from the paper's tables and supplementary files (Rummagene). Names were converted to human gene symbols, whatever the organism studied; row order is not kept.

Genes (15): AHCY, AR, CDK2, DHFR, EGFR, ESR1, GART, HMGCR, MT-CO2, NR3C1, PARP1, PNP, PPARG, RXRA, SRC
Column: sciadv.adj3010_sm.pdf-0-Target; sciadv.adj3010_sm.pdf-1-Unnamed_0; sciadv.adj3010_sm.pdf-2-Target; sciadv.adj3010_sm.pdf-14-Unnamed_0

Genes (5): CDK2, EGFR, ESR1, PPARG, SRC
Column: sciadv.adj3010_sm.pdf-3-Target

Paper: PMC11364105
